Paper: PMC7293422
Source: Rummagene, which extracts columns of genes from supplementary tables. Genes are given as human symbols even where the study used another organism, and not in the table's order.

Column: NIHMS1553325-supplement-4.xlsx-shRNA_seq_for_11_validated_gene-Unnamed_1
Caption: Center of La Jolla institute of allergy and immunology, the sequences are listed in **Table S3**
Genes (11): BAALC, TMEM41B, PTPN2, MYL11, CENPH, ITGB5, GCNT7, TRAM1, EPHA10, HOMER1, GABBR2

Column: NIHMS1553325-supplement-4.xlsx-qPCR_primers-qPCR_primers
Caption: Center of La Jolla institute of allergy and immunology, the sequences are listed in **Table S3**
Genes (20): TRAM1, COPB2, ITGB5, PTK2, RPL23, EMC6, PTPN2, MYL11, TMTC3, BAALC, TMEM41B, EPHA10, CENPH, DNM2, MMGT1, GABBR2, SV2C, GCNT7, HOMER1, STOM

Column: NIHMS1553325-supplement-2.xlsx-Ranking-Table_S1_Rank_list_of_ZIKV_host_dependency_factors_identified_in_GSCs
Caption: coverage (<5 reads per million). We obtained a final list of 271 candidate genes (**Table S1**)
Genes (267): ARHGEF1, MMGT1, PARP9, CSTF2T, PPAN, THUMPD2, NXPH4, TIGD7, SLC22A6, FRZB, WFDC12, PLEKHM3, GLI1, OST4, AKT1, OR10AG1, MYO18A, PTPN2, UBE2J1, PDE5A, AKAP4, P3H2, ITPRIP, DPP3, APOH, CCR8, NKX1-1, TRIM33, LINS1, DNAJB8, VIPAS39, CLDN12, ART1, KATNAL1, KRR1, RHOU, OR5AS1, NUGGC, CIMAP1C, XYLT2, SLC12A5, PCBP4, LACC1, NTRK3, OXGR1, ARHGEF15, TINAG, STRN3, ANXA2R, IL17F, ARSL, MYL11, ARMC8, EXOSC10, LHX9, PLAC8L1, GPR33, SRGAP3, AMH, ITGB5, NYNRIN, TBX19, MSANTD3, GCSAML, TET3, NHSL3, TEAD4, SRPX, ZNF805, PRKCI, GABBR2, CLSTN2, BAALC, CPZ, PLEKHB2, HIRIP3, IRGQ, DCUN1D3, MROH2B, ANKRD54, SMAD5, ACSL6, RIMKLA, LAMB3, CLDN20, SIAH3, STYXL1, PRY2, ORC2, FMR1, CNFN, NMS, FGFBP2, NUDT19, MRPS14, WIPF3, DERL2, HNRNPH1, CTPS2, GNS, SNRPA, SLAMF1, POLR2J3, ATG3, CHD9, ABHD16A, DCP1B, RAB42, CHAC2, PRICKLE3, HSFY1, STT3A, INHA, NDFIP1, TMEM41B, SNCA, ISYNA1, NRSN1, ADRB2, TMPRSS11F, QRICH1, SNX30, SKA2, OTC, OR10T2, TPT1, CREBBP, CYP26B1, SSR1, MORF4L1, C21orf91, PGLYRP4, FIG4, PGGT1B, CACNA1I, SSR2, DCC, CIMIP2A, BMP4, SV2A, TMC4, KAT2A, PHAF1, COX7B, TOR4A, GJD2, UBB, SS18, CHST15, IRGC, MFAP2, PRB2, MYL3, KRT38, TLR9, OR2B2, PLCB2, TMEM176A, DPT, TANC1, ACOT2, USP43, DNAH7, MAGEA11, URAD, SBK3, SMPD2, TMC7, FAM241B, TCF7L2, TIPE2, AGFG2, FAM193A, CRABP1, EMC2, TFDP2, MAVS, MORC2, EPHA10, BRME1, ARHGEF10L, PLTP, LDLRAD1, CFAP91, CTTNBP2NL, SULT1C4, TRAM1, RAX, ARHGEF40, GCNT7, RNF152, CRISP2, NUDT1, KLRB1, CARD8, ATP6V1G1, NIF3L1, LYRM2, OR4C45, ASH1L, ANK3, IL27, PPAT, C1orf116, SERPINA4, H1-0, C14orf119, FAM78A, PAM, EMC3, MIGA2, RASSF3, SIM2, C14orf39, CENPH, CCDC117, HOMER1, C11orf52, GTF2F1, LOXL2, CPVL, ERC1, CSMD3, TMEM150B, CSDC2, CYB561A3, UBE2G2, RAB6A, RAB7A, SCAMP5, YDJC, CFAP47, PTAFR, EMC6, LHFPL2, GDF15, GATA5, HOXC4, PC, STK33, INPP5D, MGAM, A1BG, CA11, ELK3, PRRT3, TPSAB1, CELF3, EPHB2, WDR53, DCDC1, AKR1B10, SSR3, GLTPD2, TIMM17B, LRRC61, ZBTB33, LYPD8, RENBP, SRGAP2B, RGS2, GPX6, NR3C1, CDRT15, LY6K, STX1A, MAGEL2

Column: NIHMS1553325-supplement-3.xlsx-Sheet1-Table_S2_Rank_list_of_ZIKV_host_dependency_factors_identified_in_293FT
Caption: to mock infection cells (Figures S2A-S2C). We examined the list of enrichment for genes (**Table S2**)
Genes (98): GK5, MED6, ZNF584, COPB2, STOM, P2RX7, SLF2, MATK, NKX2-8, TBX2, RNF115, IMPDH2, GHRHR, IQGAP3, ELOVL7, RPP21, SV2C, SDAD1, PDILT, ORC4, RSL24D1, PMPCA, LSM5, PSMC3, SLC25A3, FUNDC1, NPFF, PPP2R3C, CTSF, POLR3C, MIA, PADI1, SMPD4, SPATA31H1, PDZK1, TGFB3, BMP8B, PRPS2, EMC1, CERS1, EMC6, THAP2, NOL8, DNAJC24, RPS15A, DNM2, AQP5, TSR2, UBQLN1, FXR1, EHHADH, BAK1, NR6A1, ALDH1L2, TRNT1, WDR77, ARTN, SCYL1, PHIP, COMMD7, EPHB3, SPATA16, LSM2, IPO9, SPCS3, ZBED11, MTA2, ESM1, ZNF705D, PBRM1, ZSWIM4, RPL23, NR1H3, PRAF2, CNKSR1, CALCOCO2, SNRPB, AURKAIP1, RACK1, SCGB1D1, ATP6V0C, PTPRT, EDC4, PSMD4, TMTC3, HEATR1, TUBA1B, TRIM35, COPS2, PPARGC1B, YWHAH, RO60, RPL37A, CRACR2A, ATP5PB, ZNF845, TMEM108, FBXO4
